Paper: PMC11527455
Source: Rummagene, which extracts columns of genes from supplementary tables. Genes are given as human symbols even where the study used another organism, and not in the table's order.

Column: jci-134-175310-s046.xlsx-68_common_genes-68_common_genes_in_4_cohorts
Genes (68): ANLN ATAD2 AURKA AURKB BIRC5 BLM BRCA1 BRCA2 BRIP1 BUB1 CCDC34 CCNB1 CCNB2 CDC20 CDC25A CDC45 CDC6 CDCA2 CDCA5 CDCA7 CDCA8 CDK1 CDKN3 CENPE CENPH CENPK CEP55 CHAF1A CHEK1 CKAP2 CKS2 DBF4 DEPDC1 DEPDC1B DIAPH3 DSCC1 DSN1 DTL E2F1 ECT2 ERCC6L ESPL1 EXO1 FANCD2 FANCI FBXO5 FEN1 FOXM1 GINS2 GMNN H2AZ1 HJURP HMGB2 HNRNPAB ITGB3BP KIF11 KIF14 KIF15 KIF18A KIF22 KIF2C KNL1 KNTC1 NCAPG PARPBP PCLAF SACK1D SPDL1
